Gene lists read by software from the paper's tables and supplementary files (Rummagene). Names were converted to human gene symbols, whatever the organism studied; row order is not kept.

Genes (5): HERC5, IFI27, IFI6, IFIT2, ISG15
Column: v1.xml-Table_4-Transcripts

Paper: PMC13733420
